Gene lists read by software from the paper's tables and supplementary files (Rummagene). Names were converted to human gene symbols, whatever the organism studied; row order is not kept.

Genes (11): COL13A1, CYP24A1, CYP2R1, DHCR7, GC, GCKR, LYPLAL1, PARVB, PNPLA3, SAMM50, TM6SF2
Column: mmc1.docx-0-Gene
Caption: Supplementary material

Paper: PMC5835542
